Source: Rummagene, which extracts columns of genes from supplementary tables. Genes are given as human symbols even where the study used another organism, and not in the table's order.

Genes (1089): AARS1, AARS2, ABCA1, ABCA4, ABCB11, ABCB4, ABCB6, ABCB7, ABCC2, ABCC6, ABCC8, ABCC9, ABCD1, ABCD4, ABCG5, ABCG8, ACAD8, ACAD9, ACADM, ACADS, ACADSB, ACADVL, ACOX1, ACOX2, ACTA1, ACTA2, ACTB, ACTC1, ACTG1, ACTG2, ACTL6A, ACTL6B, ACTN1, ACTN2, ACTN4, ACVR1, ACVR2B, ACVRL1, ADAMTS1, ADAMTS10, ADAMTS17, ADAMTS18, ADAMTS2, ADAMTS6, ADCY3, ADCY5, AFF2, AFF3, AFF4, AGO1, AGO2, AIP, AIPL1, AKT1, AKT2, AKT3, ALDH1A3, ALDH1B1, ALDH7A1, ALDOA, ALDOB, ALOX12B, ALOXE3, AMHR2, AMPD2, AMPD3, ANO3, ANO4, ANO5, ANTXR1, ANTXR2, AP2M1, AP2S1, AP4S1, AQP2, AQP5, AR, ARF1, ARF3, ARID1A, ARID1B, ARSA, ARSB, ARSG, ARSL, ATP11C, ATP13A2, ATP13A3, ATP1A1, ATP1A2, ATP1A3, ATP2A2, ATP2B1, ATP2B2, ATP2B3, ATP2C1, ATP6V0A1, ATP6V0A2, ATP6V0A4, ATP6V1B1, ATP6V1B2, ATP7A, ATP7B, ATP8A2, ATP8B1, AUH, AVIL, B9D1, B9D2, BCKDHA, BCKDHB, BCL11A, BCL11B, BCORL1, BLM, BMP4, BMP6, BMPR1A, BMPR1B, BRAF, BRWD3, C1QA, C1QC, C1QTNF5, C1S, CA12, CA2, CA4, CA5A, CABP4, CACNA1A, CACNA1C, CACNA1D, CACNA1E, CACNA1F, CACNA1G, CACNA1H, CACNA1I, CACNA1S, CACNB4, CALM1, CALM2, CALM3, CAMK2A, CAMK2B, CAMK2D, CAMK2G, CAMK4, CAPN1, CAPN3, CAPN5, CARD11, CARD14, CASK, CASQ1, CASQ2, CD36, CDC42, CDH1, CDH2, CDH3, CDH4, CDK10, CDK19, CDK4, CDK8, CELA2A, CFTR, CHAT, CHCHD10, CHCHD2, CHD1, CHD2, CHD3, CHD4, CHD5, CHD7, CHD8, CHRNA1, CHRNA2, CHRNA4, CHRNB1, CHRNB2, CHRND, CHRNE, CHRNG, CHST3, CHST6, CLCN1, CLCN2, CLCN3, CLCN4, CLCN5, CLCN7, CLCNKB, CLDN14, CLDN19, CLDN9, CLTC, CLTCL1, CNGA1, CNGA3, CNGB3, CNNM2, CNNM4, CNTNAP1, CNTNAP2, COL11A1, COL11A2, COL1A1, COL1A2, COL27A1, COL2A1, COL3A1, COL4A1, COL4A2, COL4A3, COL4A4, COL4A5, COL4A6, COL5A1, COL5A2, COL6A1, COL6A2, CPA1, CPA6, CPT1A, CPT1C, CRAT, CREBBP, CRX, CRYAA, CRYAB, CRYBA4, CRYBB1, CRYBB2, CRYBB3, CRYGC, CRYGD, CRYGS, CSF1R, CTNNB1, CTRC, CUL3, CUL4B, CUX1, CUX2, CYP11A1, CYP11B1, CYP11B2, CYP17A1, CYP1B1, CYP21A2, CYP24A1, CYP27A1, CYP27B1, CYP2R1, CYP2U1, CYP3A4, CYP4F22, CYP4V2, DDC, DDX59, DENND5A, DENND5B, DES, DGUOK, DHH, DHTKD1, DHX16, DHX38, DLG3, DLG4, DLL1, DLL4, DLX3, DLX5, DNAH1, DNAH10, DNAH11, DNAH3, DNAH5, DNAH6, DNAH9, DNAJB2, DNAJB6, DNM1, DNM1L, DNM2, DNMT3A, DNMT3B, DOCK1, DOCK11, DOCK2, DOCK4, DOCK7, DOCK8, DPYSL2, DPYSL5, DSC2, DSCAML1, DST, DYNC1H1, DYNC1I2, DYRK1B, DYSF, ECE1, ECEL1, ECHDC1, ECHS1, EEF2, EFEMP1, EFEMP2, EFTUD2, EGFR, EHHADH, EHMT1, EHMT2, EP300, EPAS1, EPB41, EPB41L1, EPB42, EPHA2, EPHA4, EPHB4, ERBB2, ERBB3, ERBB4, ERLIN1, ERLIN2, EXT1, EXT2, EYA1, EYA4, EZH1, EZH2, F10, F11, F13A1, F5, F7, F8, F9, FAM111A, FAM111B, FAM20A, FAM20C, FBLN5, FBN1, FBN2, FEZF2, FGD1, FGD4, FGF10, FGF12, FGF13, FGF9, FGFR1, FGFR2, FGFR3, FLNA, FLNB, FLNC, FLT3, FLT4, FOXI1, FOXI3, FOXP1, FOXP2, FOXP4, FRMD7, FSHR, FZD2, FZD4, FZD6, G6PC1, G6PC3, GAA, GABRA1, GABRA2, GABRA3, GABRA5, GABRB1, GABRB2, GABRB3, GABRD, GABRG2, GAD1, GALNS, GALNT2, GALNT3, GAN, GANAB, GATA1, GATA2, GATA3, GATA4, GCDH, GDF1, GDF2, GDF3, GDF6, GFAP, GFI1, GHR, GHRHR, GJA1, GJA3, GJA8, GJB1, GJB2, GJB3, GJB4, GJB6, GJC2, GLA, GLDN, GLI2, GLI3, GLRA1, GLRA2, GLRB, GNA11, GNA14, GNAI1, GNAI2, GNAI3, GNAO1, GNAQ, GNAT1, GNAT2, GNB1, GNB2, GNB4, GNB5, GPC4, GRHL2, GRIA1, GRIA2, GRIA3, GRIA4, GRID1, GRID2, GRIK2, GRIN2A, GRIN2B, GRIN2D, GRM6, GRM7, GSN, GUCY2C, GUCY2D, H3-3A, H3-3B, H4C11, H4C3, H4C5, HARS1, HARS2, HBA1, HBA2, HBB, HBD, HBG2, HCN1, HCN2, HDAC1, HDAC3, HDAC8, HERC1, HERC2, HEXA, HEXB, HIF1A, HK1, HKDC1, HMGCS1, HMGCS2, HNRNPA1, HNRNPA2B1, HNRNPH1, HNRNPH2, HOXB13, HOXD13, HPD, HPGD, HRAS, HSD11B2, HSD17B10, HSD3B2, HSD3B7, HSPB1, HSPB8, HTRA1, HTRA2, IDH1, IDH2, IFIH1, IGF1R, IHH, IKBKB, IKBKG, IMPDH1, IMPDH2, INA, INSR, IRF4, IRF6, ITGA2B, ITGA3, ITGA6, ITGA7, ITGAV, ITGB2, ITGB3, ITGB6, ITPR1, ITPR3, IVD, JAG1, JAG2, JAK1, JAK2, JAK3, JUP, KCNA1, KCNA2, KCNA3, KCNA6, KCNC1, KCNC2, KCND2, KCND3, KCNH1, KCNH2, KCNH5, KCNH8, KCNJ1, KCNJ10, KCNJ11, KCNJ16, KCNJ2, KCNJ5, KCNJ6, KCNJ8, KCNK3, KCNK4, KCNK9, KCNQ2, KCNQ3, KCNQ5, KCNT1, KCNT2, KCTD1, KCTD7, KDM2A, KDM2B, KDM5A, KDM5B, KDM5C, KDM6A, KDM6B, KDR, KDSR, KIF1A, KIF1B, KIF21A, KIF21B, KIF5A, KIF5B, KIF5C, KIT, KLHL24, KLHL40, KLHL41, KLHL7, KLK11, KLKB1, KRAS, KRT1, KRT10, KRT12, KRT14, KRT16, KRT17, KRT2, KRT25, KRT3, KRT5, KRT6A, KRT6B, KRT6C, KRT81, KRT83, KRT86, LAMA1, LAMA2, LAMA3, LAMA5, LDLR, LGI1, LGI3, LGI4, LHCGR, LIPC, LIPH, LMNA, LMNB1, LMNB2, LMX1A, LMX1B, LPAR6, LPIN1, LPIN2, LPL, LRBA, LRP5, LRP6, MAB21L1, MAB21L2, MACF1, MAF, MAFB, MAGT1, MAN2B1, MAN2B2, MAP2K1, MAP2K2, MAPK1, MAPK3, MASP1, MASP2, MC2R, MC4R, MCCC1, MCCC2, MED12, MED12L, MED13, MED13L, MIP, MME, MMP13, MMP20, MMP9, MPZ, MPZL2, MRAS, MSN, MSX1, MSX2, MTM1, MTMR2, MYBPC1, MYBPC3, MYC, MYCN, MYH10, MYH11, MYH14, MYH2, MYH3, MYH6, MYH7, MYH8, MYH9, MYL4, MYOC, MYOF, MYT1, NAGA, NBEA, NCKAP1, NCKAP1L, NEFL, NEUROD1, NF2, NFIA, NFIB, NFIX, NFKB2, NIPA1, NIPA2, NIPAL4, NLGN3, NLGN4X, NLRP12, NLRP3, NLRP7, NOTCH1, NOTCH2, NOTCH3, NPAS2, NPR2, NR1H4, NR2E3, NR2F1, NR2F2, NR3C1, NR3C2, NR4A2, NR5A2, NRAS, NSDHL, NTRK1, NTRK2, OGDHL, OPN1LW, OPTN, OTX2, OXGR1, PACS1, PACS2, PADI3, PADI6, PAFAH1B1, PAH, PAK1, PAK2, PAK3, PAX2, PAX5, PAX6, PAX8, PAX9, PCCA, PCCB, PDE10A, PDE2A, PDE6A, PDE6B, PDE6C, PDGFRA, PDGFRB, PDHA1, PDHB, PDZD7, PHEX, PHIP, PIEZO1, PIEZO2, PIGG, PIGO, PIK3CA, PIK3CD, PIK3R1, PIK3R2, PITX1, PITX2, PLCB1, PLCB3, PLCB4, PLOD1, PLOD2, PLOD3, PLS1, PLS3, PLXNA1, PLXNA2, PMPCA, PMS1, PMS2, PNPLA1, PNPLA2, POC1A, POC1B, POMT1, POMT2, POU1F1, POU3F4, PPARG, PPP2R5C, PPP2R5D, PRICKLE1, PRICKLE2, PRKACA, PRKACB, PRKAR1A, PRKAR1B, PRKCD, PRKCE, PRKG1, PRKG2, PRLR, PROC, PRPF4, PSEN1, PSEN2, PTGIS, PTH1R, PYCR1, PYCR2, PYGL, PYGM, RAB11A, RAB11B, RAB39B, RAC1, RAC2, RAC3, RAD51, RAD51C, RAD51D, RAF1, RAI1, RALA, RAP1B, RARA, RARB, RARS1, RBM5, RDH5, REN, RHO, RHOA, RHOB, RIGI, RIT1, RLBP1, ROBO1, ROBO3, RORA, RP1, RP1L1, RPGRIP1, RPGRIP1L, RPL10, RPL10L, RRAGC, RRAGD, RRAS2, RUNX1, RUNX2, RYR1, RYR2, RYR3, SAMD9, SAMD9L, SATB1, SATB2, SBF1, SBF2, SCARB1, SCN11A, SCN1A, SCN2A, SCN3A, SCN4A, SCN5A, SCN8A, SCN9A, SCNN1A, SCNN1B, SCO1, SCO2, SCUBE2, SCUBE3, SDR9C7, SEC23A, SEC23B, SEMA3A, SEMA3D, SEMA3E, SEMA4A, SEMA6A, SERPINA1, SERPINF1, SERPING1, SERPINH1, SERPINI1, SETD1A, SETD1B, SFTPA2, SGCA, SGCD, SGCE, SGCG, SHH, SIM1, SIX1, SIX2, SIX6, SLC12A1, SLC12A2, SLC12A3, SLC12A5, SLC12A6, SLC17A5, SLC17A8, SLC18A2, SLC18A3, SLC19A2, SLC19A3, SLC1A1, SLC1A2, SLC1A4, SLC22A12, SLC22A5, SLC25A12, SLC25A13, SLC25A16, SLC25A42, SLC26A1, SLC26A2, SLC26A3, SLC26A4, SLC26A5, SLC2A1, SLC2A2, SLC2A9, SLC34A1, SLC34A2, SLC34A3, SLC35A3, SLC39A14, SLC4A1, SLC4A10, SLC4A4, SLC52A2, SLC52A3, SLC5A1, SLC5A2, SLC5A5, SLC5A6, SLC6A1, SLC6A3, SLC6A5, SLC6A6, SLC6A8, SLC6A9, SLC7A7, SLC7A9, SLC9A1, SLC9A3, SLC9A6, SLC9A7, SMAD2, SMAD3, SMARCA2, SMARCA4, SMN1, SMN2, SMO, SNCB, SOS1, SOS2, SOX10, SOX11, SOX17, SOX4, SOX5, SOX6, SOX9, SPRED1, SPRED2, SPTA1, SPTAN1, SPTB, SPTBN1, SPTBN2, SPTBN4, SPTLC2, SPTLC3, ST3GAL3, STAC2, STAG1, STAG2, STAG3, STAT1, STAT2, STAT3, STAT5B, STS, STX11, STX1A, STX1B, STXBP1, STXBP2, STXBP3, SYK, SYT1, SYT2, TBK1, TBL1X, TBL1XR1, TBX1, TBX19, TBX2, TBX22, TBX3, TBX4, TBX5, TBX6, TBXAS1, TCF12, TCF20, TCF3, TCF4, TCIRG1, TFAP2A, TFAP2B, TFR2, TFRC, TGDS, TGFB1, TGFB2, TGFB3, TGFBR1, TGFBR2, TGM1, TGM5, TGM6, TH, THBS1, THBS2, THRB, TK2, TMEM63A, TMEM63B, TNNC1, TNNI2, TNNI3, TNNT2, TNNT3, TPM1, TPM2, TPM3, TRIM2, TRIM32, TRPM1, TRPM3, TRPM6, TRPM7, TRPV1, TRPV3, TRPV4, TSHR, TTBK1, TTBK2, TTPA, TUBA1A, TUBA4A, TUBB, TUBB1, TUBB2A, TUBB2B, TUBB3, TUBB4A, TUBB4B, TUBB6, TUBB8, TUSC3, TYR, TYRP1, UGT1A1, UGT1A10, UGT1A3, UGT1A4, UGT1A5, UGT1A6, UGT1A7, UGT1A8, UGT1A9, UHMK1, UNC45A, UNC45B, USH1C, VARS1, VARS2, VDR, VLDLR, VPS13C, WDR5, WNT1, WNT10A, WNT10B, WNT5A, WNT7A, WNT7B, WRN, XYLT1, XYLT2, YWHAG, YWHAZ, ZAP70, ZIC1, ZIC2, ZIC3
Column: 13059_2025_3663_MOESM2_ESM.xlsx-SupplementaryTable1-Unnamed_1

Paper: PMC12235991
